Paper: PMC10793705
Gene lists read by software from the paper's tables and supplementary files (Rummagene). Names were converted to human gene symbols, whatever the organism studied; row order is not kept.

Column: KMAB_15_2289681.nxml-Table_5-Gene
Genes (6): GREM2 BMPR1A GREM1 BMPR2 BMPR1B ACVR2B

Column: KMAB_15_2289681.nxml-Table_5-Gene_1
Genes (10): ID3 B2M ACVR1 RPLP0 ID1 ID2 HPRT1 GAPDH ACVR2A ACVRL1
